Paper: PMC11150407 (part 13 of 37)
Gene lists read by software from the paper's tables and supplementary files (Rummagene). Names were converted to human gene symbols, whatever the organism studied; row order is not kept.

Column: 41467_2024_48953_MOESM6_ESM.xlsx-Table_S3-4-Unnamed_26
Genes (233): ABCG4, ACAA2, ACP1, ACTB, ADCY2, ADCY3, ADCY4, ADCY5, ADCY6, ADCY7, ADCY8, ADCY9, ADORA1, ADRB3, AGPAT3, AKT1, AKT3, ALDH2, ALG8, AQP8, ARAF, ARHGDIG, ARPC1A, ARPC5L, ATF2, ATF6B, ATP1A2, ATP1A3, ATP6V0B, ATP6V1C2, ATP6V1G2, BRCA2, BTG2, C1GALT1C1, C7, CALM3, CALML3, CALML4, CALML5, CALML6, CASP1, CASP3, CASP8, CCND3, CCNT1, CD80, CD81, CD86, CDC27, CDH1, CDO1, CHRM2, CHRM3, CHRNA6, CHST12, CKS1B, COL18A1, COX7B, CPA3, CREB3L1, CREB3L2, CREB3L4, CREBBP, CRKL, CUL1, CYFIP1, CYP2D6, CYP3A4, CYP3A5, DBH, DBT, DDX39B, DNAH10, DTX1, DVL3, ECI2, EGFR, EHHADH, EPHA4, ERCC4, FADS2, FCER1G, FCGR3B, FGB, FGF21, FOXO3, FUT1, FZD10, FZD5, GBA1, GDF1, GLDC, GLS, GNAS, GNG2, GNG3, GNG4, GNG5, GOT2, GRB10, H2AC1, H2AC8, H4C7, HAAO, HEPH, HK2, HK3, HLA-A, HLA-B, HLA-DRB1, HPGDS, HSD17B3, HSP90B1, ID1, IDO2, IFNA14, IFNA16, IFNL1, IGF1, IGF2R, IL12RB1, IL21R, INPP1, INPPL1, ITGA11, ITGA7, ITPR3, JAM3, KDR, KEAP1, KIR2DL2, KIR2DS2, KLK2, KLRC4-KLRK1, LDHC, LY96, MAP2K1, MAP2K4, MAP3K5, MDH1, MMUT, MYC, MYL12B, NDUFC2-KCTD14, NDUFV1, NDUFV3, NEUROD1, NFKB1, NOD2, NPL, NRAS, NT5M, NXF3, OR8B12, OXCT2, PAK1, PAK6, PAPSS1, PARD6A, PCBD1, PCNA, PEX6, PGK2, PIK3CD, PIK3R2, PIK3R3, PIPOX, PLA2G12A, PLA2G4B, PLA2G4D, PLA2G4E, PLCE1, PLPP2, PLTP, PNLIPRP2, POLE, POLN, POLR2G, PPP3CA, PPP3CB, PRKAA1, PRKCB, PRSS1, PSMD14, PSMD4, PTK2, RAB11FIP5, RAB7B, RAF1, RAP1A, RASD1, RDH16, RELA, RGS9, RNF31, RORA, RPE, RPL27, RXRA, RXRB, RXRG, S100A9, S1PR1, SAR1B, SHC2, SLC3A2, SLC40A1, SMAD3, SREBF1, SRSF7, STX17, STX3, STX6, TAF7, TANK, TFRC, THBS1, TLR4, TNF, TNXB, TP53, TRAF2, TRAF6, TUBA3D, TYMS, UBE2D3, UBE2K, UCK2, UGT1A8, UGT2A3, UNG, VAPA, ZNF19

Column: 41467_2024_48953_MOESM6_ESM.xlsx-Table_S3-4-Unnamed_27
Genes (227): ABAT, ABCC1, ACACB, ACADM, ACMSD, ADCY1, ADCY2, ADCY3, ADCY4, ADCY5, ADCY6, ADCY7, ADCY8, ADCY9, ADH1A, ADRB1, AGPAT4, AKT1, AKT2, AKT3, ALAS2, ALDH3B2, AQP3, ARAF, ARF1, ARG1, ASAP2, ATF2, ATP1A2, ATP6V0A2, ATP6V0E1, ATP6V1E2, BAMBI, BTG1, CACNA1A, CALM1, CALML4, CALML5, CASP1, CASP12, CASP8, CASP9, CBLB, CCND3, CD38, CD3E, CD80, CD86, CDH1, CDH2, CELA2A, CHAC1, COMP, COMT, COX4I2, COX6A1, COX8C, CREB3, CREB3L1, CREB3L2, CREB3L3, CREB3L4, CRKL, CSF1R, CSN2, CXCL2, CXCL8, CYP2A6, CYP2C19, CYP3A7, DEFA1B, DGKZ, DSE, DTX2, E2F1, E2F2, ECHS1, EGFR, ERBB2, ERCC5, EWSR1, FADS1, FANCM, FEN1, FGF21, FGF23, FLT3LG, FOXO1, FUT3, FZD2, FZD8, GCNT3, GEMIN2, GGT5, GLS, GNAQ, GNG3, GNG4, GNG5, GNG8, GTF2IRD1, H2AC12, H2AC7, HADH, HBB, HK2, HLA-B, HLA-DOA, HLA-DOB, HLA-G, HTR2A, IFNL3, IGF1, IHH, INSR, ITGA2B, ITGA6, ITPR3, JAG1, KDELR3, KDR, KIR2DL3, KLK1, LAMC3, LAMP2, LDHAL6A, LDHB, MAP2K1, MARS2, MC2R, MDH1, MTMR3, MTMR6, MYC, MYD88, MYL12A, MYL3, NDUFV2, NFKB1, NGFR, NKD1, NOD1, NOD2, NRAS, NSD2, NT5C2, NTHL1, NXF1, OR14K1, PAFAH1B2, PAK2, PAK5, PARD6B, PARD6G, PCK2, PDE6A, PGK1, PGLS, PIK3R2, PIK3R3, PLA2G4A, PLA2G4C, PLA2G4F, PNLIPRP1, POLR2H, PPID, PPP1CC, PPP1R3A, PRF1, PRKAA1, PRKCA, PRKCG, PRKCI, PRKG2, PRSS2, PSAPL1, PSMB11, PXMP4, PYCARD, RAD54B, RAF1, RAP1A, RB1, RBPJL, RCOR1, RELA, RHOT2, RIGI, RIPK1, RPL29, RXRA, RXRB, S100A8, SERPINB2, SGMS2, SHC3, SLC2A1, SLC40A1, SLC5A1, SNCA, SNRPE, SOS1, ST6GAL1, STX2, TAS2R8, TCOF1, TGFA, TKFC, TNFSF13, TPR, TUBB3, TUSC3, UAP1, UBE2M, UGT1A4, UGT1A7, UGT2A3, UQCR11, UROD, VAPB, VIPR1, VTI1A, WASF3, WDR82, WNT1, ZFYVE1, ZNF264

Column: 41467_2024_48953_MOESM6_ESM.xlsx-Table_S3-4-Unnamed_28
Genes (217): ABAT, ABCG5, ABO, ACADS, ACAT1, ACSS2, ACTB, ADCY3, ADCY6, ADCY7, ADCY8, ADCY9, ADH6, AGPAT5, AKT1, AKT2, AKT3, ALDH3B1, ALG5, AMOT, ANTXR1, APOC1, AQP1, ARAF, AREG, ARG2, ARHGAP35, ARRB2, ASPDH, ATF2, ATP1A1, ATP1A2, ATP1A3, ATP1A4, ATP6AP1, ATP6V0C, ATP6V0D1, ATP6V0D2, ATP6V1G3, BMAL1, C3AR1, C9, CALML3, CALML4, CALML5, CALML6, CARD11, CASP9, CCND1, CCND3, CD36, CD3D, CD40, CD86, CDC23, CERK, CHEK2, CHRNA7, CHST13, CLTC, CNGA1, COX8A, CPT2, CR2, CREB1, CREB3L1, CREB3L3, CREB3L4, CYP1B1, DAG1, DAXX, DDO, DEFB4A, DMGDH, DNALI1, DROSHA, DTX3, E2F1, E2F2, E2F3, EGFR, EGR1, EIF4EBP1, EPHA3, ESRRB, FAR1, FGF20, FOXO3, FZD2, FZD7, GCNT4, GEMIN4, GMDS, GNAS, GNG3, GNG4, GNG5, GNG7, GSTT2B, GYS2, H2AC11, H2AC6, HAO1, HBS1L, HCN4, HK1, HLA-DMA, HLA-DOB, HLA-E, HLA-G, HMOX1, HTR2B, ID3, IFNA16, IFNA17, IGF1, IL33, INPPL1, IQSEC3, ITGA9, ITPR3, KIR2DL4, KIR2DS3, LAMA4, LAMP1, LDHA, LDHAL6B, LEF1, LOC102724652, MAML3, MAP2K2, MAP2K3, MLYCD, MPO, MTMR4, MTMR7, MYC, MYH6, MYL11, NDUFV1, NFKB2, NRAS, NSD3, NTNG2, OR10C1, PAK1, PARD6B, PARN, PCK1, PIK3R2, PIK3R3, PLA2G1B, PLA2G4B, PLA2G4C, PLA2G4D, PLB1, PLPP1, PLPP5, PNP, POLD1, POLD4, POLE2, POLR2I, PPP2CA, PPP3CC, PRKAA1, PRKCA, PRKCB, PRKCG, PRKG1, PRPH, PRPS1L1, PRSS1, PSMA8, PTGIS, PTPRN, RAF1, RELA, RNASEH2C, RPL26L1, RRAS2, RXRA, RXRB, S1PR4, SDC4, SFRP1, SHC4, SHOC2, SLC18A2, SLC2A4, SLC5A1, SLC7A11, SMAD3, SOCS3, SRSF8, SSU72, SULT2A1, TAF6, TFG, TFRC, TKFC, TNF, TNFSF14, TOP3A, TRAF6, UBE2D2, UBE2N, UCK1, UGP2, UGT1A3, UGT2A2, UQCR10, WNT2, YES1, YKT6, YWHAQ, ZFP36

Column: 41467_2024_48953_MOESM6_ESM.xlsx-Table_S3-4-Unnamed_29
Genes (221): ABCG2, ACSS2, ADCY1, ADCY2, ADCY3, ADCY6, ADCY7, ADCY8, ADCY9, ADH7, ADORA1, AHCYL1, AKT1, AKT2, AKT3, ALAS1, ALDH1B1, ALG6, ANGPTL8, AQP4, ARAF, ARPC5, ASAP3, ATF6B, ATP1A1, ATP1A2, ATP1A3, ATP1A4, ATP6V0B, ATP6V0D1, ATP6V1B1, BABAM2, BCL2L1, BCL2L11, C4BPA, CACNA1B, CALM1, CALML3, CALML4, CALML5, CARNS1, CASC3, CASP10, CBLB, CCL5, CCND1, CCND2, CD79A, CDC23, CHAC2, CHRM5, CHST11, CLDN1, CLTB, COL14A1, COX6A2, COX7A2L, COX8C, CPA2, CR1, CREB3L1, CREB3L2, CREB3L4, CREBBP, CSNK1D, CTSS, CUL2, CXCL2, CXCL8, CYBB, CYP2J2, DAXX, DHX33, DLG4, DLST, E2F1, E2F3, EEF2, EGFR, EHHADH, EMD, FAR2, FASLG, FCGR3A, FGF20, FGG, FOSL2, FOXO1, FRAT1, FUT2, FZD1, FZD9, GAL3ST1, GATC, GLI2, GMPPA, GNG3, GNG4, GNG5, GNG8, GNPAT, GOT1, GRIN2B, GSTT2B, H2AC4, HK3, HLA-DQA2, HLA-DRB5, HLA-E, HLA-F, HPGDS, HPR, HSD17B10, IDH3A, IFNA13, IFNA17, IFNG, IFNL2, IL2RG, IL4I1, IL5RA, INSR, IPPK, IQSEC2, ITGA8, ITPR1, KIR2DL1, KMT5A, LAMC1, LAMC2, MAML2, MANBA, MAP2K1, MAP2K2, MAP3K5, ME1, MMUT, MOGAT3, MT1HL1, MTMR8, MYC, MYH7, NADK, NAT2, NGFR, NKD2, NLRP3, NOD2, NRAS, NT5E, NTF3, NTNG1, OR4N5, PABPC3, PAK1, PCK2, PGM2, PIK3R1, PIK3R2, PLA2G12B, PLA2G4A, PLA2G4D, PLCB4, PLD1, POLD2, POLE3, POLR2J, PPBP, PPP1CC, PPP1R15A, PPP3CB, PRF1, PRKCB, PRKCG, PRKN, PSMB10, PTH2, PTTG1, PYCARD, RAB5C, RALB, RAP1B, RASD1, RELB, RFNG, RNASEH2B, ROCK1, RPL11, RPS6KA5, RUNX1T1, RXRA, SAT1, SDR16C5, SEMA5B, SGMS1, SHC1, SI, SLC18A3, SLC34A3, SMAD3, SNRPB, SOCS3, SP100, ST3GAL1, STAT5B, STX5, TAF5, TAS2R7, TENT4A, TFG, TIRAP, TKFC, TNF, TNFRSF13C, TOP3B, TUBB3, UGP2, UGT1A6, UGT2A2, VASP, WNT3

Column: 41467_2024_48953_MOESM6_ESM.xlsx-Table_S3-4-Unnamed_30
Genes (217): ABAT, ACAT2, ACSS1, ACSS2, ACTB, ADCY1, ADCY3, ADCY4, ADCY5, ADCY6, ADCY7, ADCY8, ADCY9, ADH4, AGMAT, AHCY, AKT2, AKT3, ALDH2, ALDH3A1, ALG3, ALOX5, APOC3, ARAF, ARHGEF11, ATP1A2, ATP1A3, ATP1A4, ATP4B, ATP6V0B, ATP6V0E2, ATP6V1B2, ATP6V1G1, BIRC7, BNIP1, BRIP1, BTRC, C3, CALML5, CALML6, CAMP, CBR1, CCL3L1, CCND1, CCND2, CD19, CD1E, CDH1, CELA2B, CFTR, CHEK1, CHRNA7, CHST14, COL12A1, COX7A2L, CREB3, CREB3L1, CREB3L2, CREB3L3, CREB3L4, CREBBP, CRKL, CTSL, CYBA, DGAT2, DGKQ, DSP, E2F2, E2F3, ECHS1, EGFR, EGR1, EHHADH, EIF4G1, ENO1, ERBB2, ERCC2, EZR, F2R, FADD, FASLG, FCGR3B, FGF23, FLT3LG, FOSL1, FPGT, FRAT2, FUT5, FZD1, FZD3, FZR1, GABRR3, GADD45B, GBA2, GDF3, GGT6, GLI1, GNAQ, GNG3, GNG5, GNG7, GNG8, GSK3B, GTF2H2C, HGF, HK2, HLA-DMB, HLA-DOA, HLA-DOB, HLA-DRB5, HMMR, HOXA11, HSD11B1, ID2, IDH3B, IFNA13, IFNA14, INPPL1, INSR, IRAK1, ITGA7, KDR, KMT5C, LAMP2, LY96, MAML1, MAOB, MAP2K1, MAP2K2, MAP2K3, MAPK3, MLYCD, MT-CO3, MTTP, MYC, MYL12B, NADK2, NDUFC2-KCTD14, NLRC4, NLRP7, NR3C2, NRAS, NT5C, NTF4, NTSR1, NUP160, NXF2, OR2J3, PABPC4, PEX11G, PGM1, PGM2, PIK3R2, PIP4K2A, PLA2G1B, PLA2G4A, PLA2G4B, PLIN1, POLD3, POLR2K, PPAT, PPIE, PPP1CC, PPP1R1B, PPP3CA, PPP3CC, PRAP1, PRIM2, PRKAA1, PRKCA, PRKCB, PSEN1, PSMB7, PSMD1, PTK2, QRSL1, RB1, RBBP5, RELA, RPA2, RPL10, RRAS, RUVBL1, RXRB, RXRG, S1PR3, SAT2, SEMA5A, SH2D1A, SHC2, SI, SLC2A5, SLC39A4, SMAD2, ST3GAL2, STAT5B, STX7, TAS2R40, TBX21, TENT4B, TNF, TNFRSF13B, TRAF1, TRAF3, TSHR, U2AF1L4, UBE2D3, UBE2D4, UGT1A5, UGT1A9, UGT2A2, UGT2A3, UGT2B11, UTP15, VPS37D, WNT4, ZNF141

Column: 41467_2024_48953_MOESM6_ESM.xlsx-Table_S3-4-Unnamed_31
Genes (210): ABCB4, ADCY2, ADCY6, ADCY7, ADCY8, ADCY9, ADH6, AHCYL2, AKT1, AKT2, AKT3, ALOX15B, ANK3, APOC2, AQP2, AQP5, ARHGEF12, ASAH1, ASL, ATF6B, ATP1A1, ATP1A2, ATP1A3, ATP4A, ATP6AP1, AZIN2, B2M, BCL2L11, BLNK, CALML3, CALML4, CALML5, CASP9, CCNA2, CCND1, CD36, CD3G, CDC26, CFTR, CHST15, CLTA, COL2A1, COX6A1, CPA1, CREB1, CREB3L2, CREB3L4, CSF2, CSF2RA, CSNK1D, CYP1B1, DARS2, DAXX, DGAT1, DOLK, E2F2, ECHS1, EME1, ENO2, ENPP1, ERBB2, ETF1, FANCB, FARP2, FASLG, FGF22, FHIT, FOSB, FRAT1, FUNDC1, FUT4, FZD2, FZD4, GABRR2, GALNT9, GLI3, GMPPB, GNAL, GNG5, GNG7, GNG8, GSK3B, GUSB, H2AC1, HES1, HIBCH, HLA-C, HLA-DOA, HLA-DPA1, HLA-DPB1, HLA-DQA1, HLA-F, HMGCL, HMOX2, HOXA10, HSD11B1, ICA1, IDH1, IFI16, IFNA14, IL12B, IL36G, IL4I1, ILK, INS, IRAK1, IRS4, ITGA2B, ITGA6, ITPA, JMJD7-PLA2G4B, KEAP1, KIF5C, KIR2DL2, KIR2DS4, KMT5B, LAMP1, LAMP2, LBP, LDLR, LOC102724594, LPCAT2, MAOA, MAP1LC3A, MAP2K1, MAP2K2, MAPK1, ME2, MICOS10-NBL1, MNAT1, MOGAT2, MT-CO2, MTMR6, MYC, MYH11, NANP, NAPSA, NFKB1, NRAS, NSF, NXF3, OR4N4, PAOX, PAPSS2, PARD6A, PCK1, PDE11A, PDE8B, PDGFC, PGM1, PIGR, PIK3R2, PLA2G4B, PLA2G4E, PLCE1, PLD2, PLPP4, PNN, POLR2L, PPARGC1A, PPP3CA, PRIM1, PRKAA1, PRKCA, PRKCB, PRKCG, PRKCH, PRSS3, PSEN2, PSMB8, RALA, RASSF1, RELA, RIGI, RILP, RIPK1, ROCK1, RPA4, RPL13, S100G, S1PR5, SELE, SKP1, SLC1A1, SMAD2, SMAD4, SOCS4, SRSF9, ST14, STAT6, STX4, TAB2, TAS2R41, TCF7L2, TDG, TK1, TNC, TNF, TNFRSF11A, TOB2, TRAF3, TSHR, TUBA3C, UBE2D1, UGT2B10, UGT2B11, UTP18, VWF, YWHAZ, ZNF383

Column: 41467_2024_48953_MOESM6_ESM.xlsx-Table_S3-4-Unnamed_32
Genes (205): AADAT, ABCD3, ACAT2, ACSS1, ACTB, ADCY2, ADCY4, ADCY5, ADCY6, ADCY7, ADCY8, ADCY9, ADH5, ADH7, ADRB2, AKR1C3, AKT1, AKT2, AKT3, ALDH3A2, ALG1, AMD1, AP2A2, APBB1, ARHGEF12, ARPC1B, ATP1A1, ATP6V0C, ATP6V1A, ATP6V1E2, BABAM1, BLNK, BTRC, CACNA1D, CALML4, CALML5, CBR3, CCND1, CCND2, CD1D, CD40LG, CD80, CDH1, CEL, CHEK1, CHEK2, CHUK, COX15, CRAT, CREB1, CREB3L1, CREB3L2, CREB3L3, CREBBP, CRKL, CSF2, CSF3, CXCL1, CYB5R3, DGKK, DLG1, DNASE2B, DTX4, E2F1, E2F2, E2F3, EGFR, EGR2, EIF2S1, ELN, ENO3, ENOSF1, ENPP3, FASLG, FGF21, FGF23, FOXO1, FRAT2, FUT7, FZD1, FZD4, GADD45A, GDF2, GGT5, GLUL, GNAS, GNB1, GNG5, GNG7, GNG8, GPR156, GRIN2B, GRK2, GSTT2B, H2AC7, HLA-A, HLA-DOB, HLA-DPB1, HLA-DQA1, HLA-DRB5, HPRT1, HSD11B2, ICAM1, ID4, IFNA13, IFNA16, IGF1, IL12A, IL12B, IL12RB2, IL2RG, IL4I1, INSR, JAK3, JUND, KIR2DL3, LAMC1, LAMC3, LAMP1, LIN9, LPAR2, MAGOH, MAP1LC3C, MAP2K2, MAP3K5, MAP3K7, MAPK3, ME1, MECOM, MFN2, MT-CO1, MT-ND2, MTMR7, MYC, MYD88, MYH6, MYL12A, NCAM2, NEU3, NGFR, NLRP6, NOS3, NT5M, OR2J2, PABPC1, PAK2, PARD3, PARD6G, PCK2, PDE8A, PIK3R1, PIK3R3, PIP4K2B, PKLR, PLA2G3, PLA2G4E, PLA2G4F, PLAAT3, PLD1, PNP, POLD4, POLE4, POLL, PPARGC1B, PPP3CB, PRKAA1, PRKCA, PRKCG, PSMD7, ROCK2, RPA3, RPL12, RPP40, RXRA, SERPINF2, SH2B1, SH2D1B, SHMT2, SLC38A2, SLC6A19, SMAD4, SNAP29, SNRPC, SOCS1, SOD1, ST3GAL1, STAR, TAF4, TAS2R9, TCF7L1, TCF7L2, TFE3, TNF, TOB1, TRAF2, TUBB4B, UBE2D2, UBE2D4, UGT1A8, UGT2B10, UGT2B15, UQCR11, VASP, WARS2, ZNF382

Column: 41467_2024_48953_MOESM6_ESM.xlsx-Table_S3-4-Unnamed_33
Genes (214): AACS, ABCB1, ACAT2, ACE, ACTB, ADAM10, ADCY3, ADCY4, ADCY6, ADCY7, ADCY8, ADSS2, AKT1, AKT2, AKT3, ALDH7A1, ALG2, ANGPTL4, APOBEC3D, ARAF, ARHGDIA, ATP1A1, ATP1A2, ATP1A3, ATP1A4, ATP5F1D, ATP6V1D, ATP6V1G2, AZI2, C4BPB, CACNB2, CALML4, CALML6, CAPN1, CASP9, CASR, CAT, CCL3L3, CCNA1, CCND1, CCND3, CD1C, CD40LG, CDC27, CDH1, CDK5R1, CDKN2A, CERS4, CES2, CHUK, CLTC, CREB3L1, CREB3L2, CREB3L3, CRH, CRKL, CSF1, CSF2, CXCL3, CYB5R2, CYP3A4, CYP4F2, DAZAP1, DGKZ, DLAT, DLL1, E2F1, E2F2, E2F4, EGR3, EIF6, ELANE, ERCC3, EXOSC8, F2, FABP4, FANCA, FCER1A, FCSK, FGF22, FUT6, FYN, FZD4, GABRR1, GDF5, GNB3, GNG7, GNGT2, GSTK1, GYG1, HIF1A, HK1, HLA-B, HLA-DMB, HLA-DOB, HLA-DRB4, HLA-DRB5, HOXA9, HSP90B1, HSPA1B, HSPD1, IFNA14, IFNA16, IGF1, IGF2, IKBKG, IL12A, IL4I1, INSR, IQSEC1, KIR2DL5A, KIR2DS5, KNG1, LAMC2, LAMC3, LDLR, LPCAT1, MAP1LC3B, MAP2K1, MAP2K2, MAP2K3, MBOAT2, MFN2, MT-ND1, MTM1, MUTYH, MYC, MYH7, MYL11, NBL1, NDUFV3, NFKB1, NHERF2, NRAS, NT5E, NTN1, NTSR2, NXF1, OR2J1, PABPN1, PAK1, PCK1, PDGFB, PERP, PGAM1, PHKA2, PIK3R1, PIP4K2C, PLA2G4F, PLA2G5, PLCE1, PLD2, PLPP3, POLD1, POLE, POLK, PPP1CC, PPP3CC, PREX1, PRKACG, PRKCB, PRKCD, PRKCE, PRKCH, PSMB5, PSMD2, PTK2, RAB27B, RIPK1, RPS4Y2, RRBP1, SELE, SELP, SERPINA7, SETMAR, SHMT1, SLC11A1, SLC27A2, SLC34A2, SLC38A1, SLC3A1, SLC9A1, SMAD2, SMAD5, SMPD4, SOCS2, SREBF1, ST3GAL2, STX3, TAB1, TAF3, TAS2R42, TAT, TCF7L1, TFE3, TGFA, TK2, TNFSF13B, TP73, TPO, TRAF1, TRAF6, TUBA3E, TUBB4A, UBA1, UBE2D1, UGT1A1, UGT2A2, UGT2A3, UGT2B11, UGT2B15, WDR59, XYLB, ZNF140

Column: 41467_2024_48953_MOESM6_ESM.xlsx-Table_S3-4-Unnamed_34
Genes (199): AANAT, ABCD4, ACKR1, ACTB, ADCY3, ADCY6, ADCY7, ADCY9, ADH4, ADIPOQ, ADORA1, ADRA1D, ADRB1, AGPAT1, AKT1, AKT2, AKT3, ALDH3B2, ALS2, ANGPTL3, ARHGEF11, ARHGEF12, ARPC1B, ATP1A1, ATP1A2, ATP1A4, ATP6AP1, ATP6V0E1, BCL2L13, BMPR1A, BTK, C8A, CACNA1G, CACNB3, CALML3, CALML5, CAMKMT, CAPN2, CASP3, CCL3L3, CCN2, CCND1, CCND2, CD1B, CD3E, CD8B, CDC27, CDC42, CIITA, CLTB, COMP, COX6A2, COX6C, CREB3, CREB3L3, CREB3L4, CREB5, CRKL, DGAT1, DGKZ, DLL3, DRD1, E2F1, E2F5, EFNA5, ENO4, ERBB2, ERBB4, ERCC8, ERO1A, EXOSC7, FCER1G, FCGR3A, FGF20, FGG, FTMT, FUT9, GADD45B, GADD45G, GATM, GDPD3, GNB2, GNG2, GNG8, GRIN2A, GYG2, H2AC6, HES1, HES5, HK1, HLA-C, HLA-DMB, HLA-DOA, HLA-DOB, HLA-DPA1, HLA-DQA2, HLA-DRB3, HLA-DRB4, HMGCLL1, HSD11B1, IFNA13, IFNA17, IL10, IL12RB1, IL17RE, INS, INSR, KRAS, MAP2K1, MAP2K2, MAP3K5, MAP3K7, MAPK1, MAPK3, MCEE, MDH1, MGAT4D, MLH1, MRI1, MT-ND1, MT-ND4, MTMR8, MYC, MYD88, NANS, NDUFV2, NEU4, NFKB1, NLRP3, NPPA, NR0B1, NT5C, NXF2, OCLN, OR5P3, PAK4, PARD6A, PARD6B, PDGFA, PEMT, PGAM2, PHKB, PIK3R1, PIK3R2, PLA2G4C, PLA2G4E, PLA2G4F, PLAUR, POLD1, PRKAA2, PRKACB, PRKACG, PRKCA, PRKCB, PRKCD, PRKCE, PRKCG, PRKCQ, PSMD8, PTGDR, PTH1R, RAD54L, RHEB, RIMKLB, RIPK2, RNF5, RNMT, RPA1, RPS4Y1, RRM2, RXRB, RXRG, SDSL, SELE, SERPINE1, SF3B5, SHH, SLC11A2, SLC16A3, SRSF1, ST3GAL3, STAM, STAR, STX2, TAF2, TAS2R43, TBC1D15, TBL3, TCF7L2, TP53INP2, TPMT, TRAF6, UBE3A, UGT1A1, UGT1A4, UGT1A7, UGT2B10, WNT10B, ZNF10

Column: 41467_2024_48953_MOESM6_ESM.xlsx-Table_S3-4-Unnamed_35
Genes (212): ABCB7, ACTG1, ADCY2, ADCY3, ADCY4, ADCY8, ADH5, ADRB3, AGPAT2, AKR1C2, AKT1, AKT2, AKT3, ALDH3A2, ALDH3B1, ANK1, APC2, APIP, APOBEC3F, AR, ARAF, ARPC5L, ATF4, ATP1A2, ATP5F1E, ATP6V1G3, AUH, B2M, B3GALT1, BAK1, BCL2L1, BIRC2, BMPR1B, BPGM, BTRC, C4A, CACNB4, CAD, CCKAR, CCND1, CCND2, CD1A, CD36, CD80, CD8A, CDC42, CDH5, CERS5, CHST7, CHUK, CPT1B, CREB1, CREB3, CREB3L2, CREB3L3, CREB3L4, CRKL, CXCR4, CYB5R4, CYP4F3, CYP7A1, DDOST, DLL3, DLL4, E2F1, E2F2, E2F3, EIF4G3, ERCC6, EXOSC10, F3, FANCC, FZD2, GBP1, GCSH, GDF7, GGT7, GNAQ, GNAS, GNG2, GNG7, GNG8, GNGT1, GNGT2, GRB2, GRK3, GSTK1, GTF2I, HBS1L, HK3, HLA-DMA, HLA-DMB, HLA-DOA, HLA-DOB, HLA-DQA2, HLA-DRB3, HLA-DRB4, HLA-G, HOGA1, HSP90B1, IDH1, IFNA14, IFNA17, IGF1R, IL12B, INS, ITGA2B, ITPR1, JMJD7-PLA2G4B, JUN, JUND, KDR, KIF5B, KLRC1, LPAR4, MAP2K1, MAP2K4, MAPK1, MAVS, MBOAT1, ME3, MGST2, MSR1, MT-ND3, MT-ND4, MYL12A, NDUFV1, NDUFV3, NFKB1, NLRP3, NRAS, NT5M, NXF3, OCLN, OR4N2, PAK3, PARD3, PARD6G, PBX1, PCBP2, PEX11A, PGM2, PHKA1, PIDD1, PIK3R1, PIK3R3, PIP5KL1, PLA2G4C, PLA2G4D, PLA2G4E, PLA2G4F, PLA2G5, PLCB2, PLCE1, PLD1, PLK3, PLPP2, POLD2, PPP1CC, PRKACA, PRKCA, PRKCB, PRKCD, PRKCG, PRKCI, PRKG2, PSMB6, PYCARD, RAG1, RCL1, RIGI, RIMKLA, RPL36AL, RPRM, RXRG, SCIN, SDC1, SELP, SH2B3, SLC11A2, SLC17A6, SLC18A1, SLC30A1, SLC34A2, SLC3A2, SLC9A1, SMAD3, SMPD3, STAT5B, STAT6, TAB2, TAS2R45, TCF7L1, TCF7L2, TDO2, TNFRSF10B, TNN, TRADD, TUBA3D, UBE2D2, UGT1A3, UGT2B11, UGT2B17, USP30, VDAC3, VPS37B, WASF1, WIF1, WNT10A, WNT10B, ZFP36L1, ZNF12

Column: 41467_2024_48953_MOESM6_ESM.xlsx-Table_S3-4-Unnamed_36
Genes (205): ABCB8, ACADM, ACAT2, ACSS2, ACTB, ADCY2, ADCY6, ADCY7, ADCY9, ADCYAP1, AIM2, AKT1, AKT2, AKT3, ALDH1B1, ALDH3A2, ALDH7A1, ANK2, ANPEP, AOX1, AP2A1, APOBEC3G, AREG, ARPC3, ATP1A3, ATP2B1, ATP6V0B, ATP6V0C, ATP6V1B1, B3GALT2, BMPR2, CALML3, CALML5, CAPN1, CARD10, CASP8, CBR1, CBS, CCND1, CCND2, CD3D, CFLAR, CHEK2, CHPF2, CLTA, COX6A1, CPT1A, CREB1, CREB3, CREB3L2, CREB3L3, CREBBP, CSNK2B, CXCL2, CXCL6, CYBB, DAXX, DBT, DGKI, DGKQ, E2F1, E2F2, E2F3, EGFR, EIF4G2, ERBB2, EXOSC6, F2R, F5, FANCF, FASN, FTH1, FZD1, FZD3, GABRR3, GADD45A, GADD45B, GDF6, GNAS, GNB1, GNB5, GNG2, GNG7, GRB2, GRIA2, GTF2A1, GTF2H2C, GTF2H2C_2, GTSE1, HAP1, HES1, HES2, HK2, HK3, HLA-DOA, HLA-DOB, HLA-DPA1, HLA-DPB1, HLA-DQA1, HLA-DQA2, HLA-DRB3, HLA-DRB5, HLA-E, HRAS, ICOS, IFNA10, IFNA16, IL12A, ITPR1, KCNMA1, LPAR5, M6PR, MAP2K2, MAP3K5, MFN1, MGAT4A, MGST3, MINPP1, MT-ND3, MTR, MYC, MYL11, NCSTN, NFKB1, NLRP1, NMBR, NPPA, NRAS, NRBF2, NSD2, NTN3, NTRK3, NUP85, OR5P2, PAK1, PAK6, PDE8B, PDGFC, PEX11B, PGM1, PIK3R1, PLA2G4A, PLA2G4C, PLA2G4D, PLA2G4E, PLA2G4F, PLA2G6, PLCB3, PLCB4, PLCZ1, PNPLA2, POLD3, PPARGC1A, PRKCA, PRKCE, PRKCG, PRKCQ, PSMB3, RAB5A, RBM8A, RBPJ, RELN, RIGI, RPE65, RPL15, RRM1, RXRG, S1PR1, SDC2, SF3B6, SFN, SH2B2, SLC17A7, SLC18A2, SLC1A5, SLC34A1, SLK, SMAD4, SMS, SNF8, SPDYE11, SPTLC1, STAT3, STAT6, TAB1, TAS2R46, TCF7, TCIRG1, TJP1, TNF, TNFAIP3, TNFRSF10A, TNFRSF10B, TNFRSF17, UAP1L1, UBE3B, UGT2A2, UGT2B10, UGT2B17, UIMC1, VDAC2, WASF2, WNT10A, WWTR1, ZNF14

Column: 41467_2024_48953_MOESM6_ESM.xlsx-Table_S3-4-Unnamed_37
Genes (207): ABCB5, ACADL, ACADM, ACTB, ADAM17, ADCY2, ADCY6, ADCY8, ADCY9, AKR1C1, AKT1, AKT2, ALDH2, ALDH7A1, ALDH9A1, AP4B1, APH1B, APOBEC3H, APOL1, ARHGDIB, ARHGEF12, ARPC4, ASAP1, ATOX1, ATP1A1, ATP1A3, ATP6V0B, ATP6V0E2, AVPR1A, B3GALT6, BIRC3, BLNK, BOC, BTRC, CACNB1, CALML4, CALML5, CAPN2, CARD11, CASC3, CASP9, CBLC, CD19, CDC23, CERS6, COX7C, CR1, CREB1, CREB3L1, CREB3L3, CREB5, CREBBP, CSNK2A2, CSNK2B, CXCL1, CXCL2, CXCL5, DCK, DDC, DGKZ, DHRS3, DLL4, E2F1, E2F2, E2F3, EGFR, EPHX1, EPHX2, ERBB3, EXOSC5, F2R, F7, FANCE, FGF23, FZD3, GABRR2, GADD45B, GBP3, GNAQ, GNAS, GNAT3, GNAZ, GNB3, GNB4, GNG4, GNG7, GPC1, GRB2, GRIA2, GRK2, GSTK1, GSTO2, GSTT2, GTF2A2, H2BC18, HADHA, HCFC1, HES1, HES5, HGF, HK2, HLA-A, HLA-DOA, HLA-DPA1, HLA-DQA1, HLA-DRB1, HLA-F, HMOX1, IFNA16, IFNAR1, IL12B, IL12RB2, IL17RC, IRAK4, IRS1, JAG1, KCNJ1, KIR2DL5A, LAMC2, LARS2, LDLR, LHB, LIPF, MAP2K1, MAP2K2, MAP2K3, MAP3K14, MAP3K7, MASP2, MAVS, MET, MGAT4B, MICALL2, MNAT1, MPV17L2, MT-ND6, MYC, MYL12B, MYLK, NDUFV2, NFKB1, NFKB2, NGFR, NLRC4, NR4A2, NRAS, NUDT16L1, OR13H1, PAK5, PARD6B, PCK2, PDE8A, PDGFB, PIDD1, PIK3R1, PIK3R3, PIP4K2A, PKM, PLA2G4A, PLA2G4B, PLA2G4C, PLA2G4D, PLA2G4E, PLA2G4F, PLD2, PLK1, PLPP1, POLD3, POMC, PPARA, PPARGC1A, PPP1R1A, PRKAA1, PRKCA, PRKCB, PRKCD, PRKCG, PSMB4, RAE1, RAG2, ROCK1, RPS5, RXRG, SCNN1A, SEC61A2, SF3B3, SLC17A8, SLC5A5, SMAD2, SMAD3, SMAD4, SREBF1, SRM, SRR, ST3GAL5, SV2C, TBC1D17, TCF7L1, TGS1, TPM1, TRAF2, TRAF5, UGCG, UGP2, UGT1A9, VDAC1, WNT3A

Column: 41467_2024_48953_MOESM6_ESM.xlsx-Table_S3-4-Unnamed_38
Genes (209): ABCB6, ACSS1, ACTB, ADCY3, ADCY4, ADCY7, ADCY9, AFMID, AKR1C4, AKT1, AKT2, AKT3, ALDH1B1, ALDH3A2, APC2, AQP4, ARNT2, ARRB1, ATP1A2, ATP6V1B2, ATP6V1E2, AVPR1B, BBC3, CALML5, CARD11, CBR1, CCND1, CCNH, CCR9, CD14, CDS2, CHUK, COX7B, COX8A, CREB1, CREB3L3, CREBBP, CSNK2A1, CTPS2, CTTN, CXCL1, CXCL6, DAD1, DGKK, DHRS4, DHX36, DLD, E2F2, E2F3, EGFR, EGR2, ESAM, EXT1, FANCG, FGF22, FGFR1, FIS1, FOS, FTL, FZD2, FZD4, FZD6, GABRE, GADD45A, GADD45B, GADD45G, GDF9, GMDS, GNAQ, GNAS, GNB2, GNB4, GNG3, GNG4, GNGT1, GPC4, GPR119, GUSB, H2BC21, HCFC2, HLA-C, HLA-DMA, HLA-DOB, HLA-DQA1, HLA-DRB1, HLA-DRB4, HLA-DRB5, HSD17B4, HSF1, HSP90B1, IDH2, IFNA10, IFNA17, IFNA6, IL12A, IL12RB1, IL23R, INPP4B, INS, INSR, IRS2, ITGB2, KIF22, KLRB1, LFNG, LGMN, LMNA, LPA, LPAR1, MAP2K1, MAP2K2, MAP2K4, MAP2K5, MAP3K14, MAP3K5, MAP3K7, MAPK3, MARCKSL1, MET, MGST1, MT-ND2, MT-ND5, MTOR, MYC, MYH14, NBN, NDUFV1, NFKB1, NOP10, NPC1L1, NRAS, NT5C3B, NTN4, NTRK1, OAT, OCLN, OR14J1, OXCT1, PCK1, PCNA, PDE8B, PDGFA, PDIA3, PDPK1, PFKFB1, PIAS4, PIK3R1, PIK3R2, PIPOX, PLA2G4A, PLA2G4B, PLA2G4D, PLA2G4E, PLA2G4F, PLA2G7, PLCB1, PLCB4, PLCE1, PLCG1, PLIN1, PLPP5, PNN, POLR1C, PPP1R1B, PPP3CA, PRKACG, PRKCA, PRKCB, PRKCG, PROC, PSMD6, PTK2, PTTG2, PYCARD, RNF7, RPL14, RXRG, RYR2, S1PR4, SAP18, SDSL, SELE, SF3B4, SI, SIAH1, SLC32A1, SLC39A8, SLC6A3, SMAD3, SMAD4, SOCS3, ST8SIA5, STAT5B, STATH, SV2B, TAB1, TGFBR1, TNF, TNFRSF10A, TOMM40, TRAF6, TUBB8, UGT2B15, UGT8, UQCRFS1, VPS37C, WNT3A, XCR1, ZFYVE9

Column: 41467_2024_48953_MOESM6_ESM.xlsx-Table_S3-4-Unnamed_39
Genes (202): ABCB9, ACTB, ADCY7, ADCY8, ADIPOQ, AKR1C3, AKT1, AKT2, AKT3, ALDH1B1, ALDH9A1, AMDHD2, APH1A, ARPC2, ARPC5, ATG3, ATG7, ATP1A1, ATP1A2, ATP6AP1, ATP6V0D2, BCL10, BCL2L1, C4B, CACNA1A, CASP7, CCND1, CD36, CD40LG, CDC26, CDS1, CETN2, CETP, CFL2, CFTR, CLEC6A, CLTC, COX4I1, COX8C, CPT2, CREB3, CREBBP, CRKL, CSNK2A3, CTPS1, CXCL1, CXCL5, DHRS9, DYNC2LI1, E2F2, E2F3, EGLN2, EHHADH, EIF2S1, ELK1, EPHX1, ERCC1, EXOSC9, EXT2, EZR, F8, FOXO3, FZD1, FZD3, FZD5, FZD6, GABARAPL2, GABRD, GABRR1, GABRR3, GADD45A, GADD45G, GBP2, GNAI1, GNAQ, GNAS, GNG4, GNG5, GPAM, GRIA1, GRIA2, GSTO1, GSTT1, GSTT2B, GTF2A1L, GTF2B, HES4, HLA-B, HLA-DOB, HLA-DQA2, HLA-DRB3, HLA-DRB5, HRH2, HSPG2, IARS1, IFNA13, IFNA17, IFNA5, IFNAR2, IGF1, IGF1R, IGSF11, IKBKB, IL12B, IL17RB, IL4I1, IL6R, INPP4A, INSR, ITGB1, ITPR1, ITPR3, KCNMA1, KDR, KLC2, KRAS, KRT36, KYNU, LAMA2, MACROH2A2, MADCAM1, MAFB, MAGOH, MAP2K1, MAP2K2, MAP2K5, MC1R, MGAT4C, MT-ATP8, MT-ND1, MT-ND5, MYC, MYH15, NFKB1, NOX1, NRAS, NT5C3A, OR7A10, PABPC1L2A, PARD6A, PCK1, PDE8A, PDGFD, PDIA4, PDPK1, PER2, PFKM, PHGDH, PIK3R1, PIK3R2, PIP4K2B, PLA2G4B, PLA2G4C, PLA2G4F, PLCB4, PLCG2, PLD1, PLK1, PLPP3, POLR1D, PPARGC1A, PPP3CB, PPT2, PRCP, PRKCA, PRKCB, PRKCE, PRKCG, PSMB1, PTGER3, RIGI, RORC, RPS2, RUNX1T1, SEC61A1, SERPINB5, SERPINF1, SGPL1, SLC26A3, SLC8A1, SMAD2, SMAD3, SNCA, SOCS7, SRM, SRSF1, ST3GAL6, STAT5B, SYK, SYT1, TAB3, TCF7, TNF, TNFRSF1A, TNR, TOPBP1, TRAF3, TUBA3E, UBE3C, UGT1A1, UGT1A8, ZNF17

Column: 41467_2024_48953_MOESM6_ESM.xlsx-Table_S3-4-Unnamed_40
Genes (204): ABCA13, ACTG1, ACTL6A, ADCY2, ADCY6, ADCY7, ADCY9, ADSS1, AKR1C3, AKT1, AKT2, ALDH2, ALDH7A1, AOX1, AP2B1, ATG5, ATP1A1, ATP6V0A4, ATP6V1A, B3GNT7, B4GALNT1, BCL2L11, C8B, CA2, CACNA1C, CASP3, CASP7, CBLB, CCKBR, CCL4L1, CCNA1, CCND1, CCNH, CD2AP, CDC27, CFB, CFTR, CLTB, COX8A, CPT1B, CR2, CREB1, CREB3, CREBBP, CROT, CSNK1D, CSNK2A2, CTSL, CYBB, CYP19A1, CYP2A6, CYP2C19, DDB2, DERL1, DGKQ, DHODH, DIAPH1, DVL1, E2F2, E2F3, EARS2, EFNB3, EGR3, ELANE, ELAVL1, ERG, EZH1, F9, FARSB, FOXO1, FZD1, FZD2, FZD5, GABARAPL1, GABARAPL2, GABRR2, GADD45A, GADD45B, GADD45G, GATA3, GBP5, GMPPA, GNAI2, GNAQ, GNB5, GNG3, GRIA3, GRIA4, GSTO2, GTF2E1, HES3, HJV, HLA-A, HLA-B, HLA-C, HLA-DMA, HLA-DOA, HLA-DRB4, HLA-DRB5, HLA-G, IFNA10, IFNA14, IFNA8, IFNAR1, IGF2, IL11, IL12A, IL22RA1, ITGB2, ITGB6, ITGB7, JAM2, KIR2DS1, KLC1, KRT35, LDHAL6A, LDHC, LDLR, LPGAT1, LPL, MAN1B1, MAP2K1, MAP2K2, MAP2K4, MAP3K14, MAPK1, MT-ND4, MT1M, MYLK, NCEH1, NFKB1, NHERF1, NR1H3, NUCLEOLIN, NUP88, NXF2B, OR8U9, PABPC1L2A, PDIA3, PDK1, PDX1, PFKFB3, PGAM1, PGD, PIK3CD, PIK3R1, PIP4K2C, PIP5K1A, PKD2L1, PLA2G4A, PLA2G4D, PLA2G4F, PLCB2, PLCE1, PLD4, PLPP2, PNLIP, PPP1CC, PPP3CC, PPP3R1, PPT1, PRKCA, PRKCB, PRKCD, PRKCG, PRSS3, PSMD3, PSPH, RAD51, RALGDS, RBBP8, RPL17, RRM2, SAT1, SCARB1, SELP, SH2B2, SLC9A1, SMAD2, SMAD3, SOCS4, SOCS5, SORBS1, SPDYC, SPTLC2, SRSF2, STAT1, STX4, SULT2B1, SV2A, TAB2, TBL1X, TGFBR2, TPM1, TRAF2, TRAF3, TUBB6, UGT2B15, UQCRB, VCL, WNT10B, WNT3A, XBP1, ZNF559-ZNF177

Column: 41467_2024_48953_MOESM6_ESM.xlsx-Table_S3-4-Unnamed_41
Genes (198): ABCC11, ACAA2, ACTB, ACTL6B, ADCY6, ADCY8, ADH6, ADRA1B, AKT1, AKT2, AKT3, ALDH1A1, ALDH9A1, APOB, AQP1, ATP6V0C, ATP6V1D, BARD1, BCL2L1, CACNA1B, CALML5, CARS2, CASP1, CASP9, CCL4L2, CCN4, CDC42, CDKN2A, CELA3A, CFL1, CHST1, CLTA, COX10, COX8C, CPT1A, CREB1, CREB3, CREB3L1, CREB3L4, CREB5, CREBBP, CRHR1, CSNK2A2, CTSK, CXCL3, CYP1B1, CYP21A2, CYP4F8, CYSLTR2, DAG1, DDB2, DGKI, DPP4, E2F3, EGLN1, EP300, ERCC4, EZH2, FGF18, FPGT, FZD1, FZD2, FZD4, FZD6, FZD8, GADD45A, GGCT, GNAS, GNG5, GRB2, GRK4, GRM2, GSTO1, GSTT2B, GTF2E2, HBEGF, HCLS1, HES6, HIF1A, HLA-A, HLA-C, HLA-DOB, HLA-DQA1, HLA-DQA2, HLA-DRB1, HLA-DRB3, HLA-G, HNRNPU, HRAS, HSPB1, IFNA13, IFNA6, IFNA7, IFNAR1, IFNAR2, IFNGR1, IL2, IL6R, IRAK1, IRS4, ITGA1, ITPA, KDR, KDSR, KIF3A, KIT, KPNA1, KRT34, LAMA2, LDHB, LIPC, M6PR, MAG, MAP2K1, MAP2K2, MAP2K6, MAP3K14, MAPK9, MDM2, MFN1, MT-ATP6, MT-ND3, MT1X, MYC, MYH13, NCF2, NFYB, NGFR, NODAL, NRAS, NT5C3B, NXF1, OR8U8, OXCT2, OXTR, PABPC1L2B, PAK4, PARD3, PDGFD, PEX26, PFKFB2, PFKL, PGAM2, PIAS1, PIP5K1B, PLA2G3, PLA2G4A, PLA2G4B, PLA2G4C, PLB1, PLCB3, PLCG1, PLK4, POP7, PPP3R1, PRF1, PRKACB, PRKACG, PRKCA, PRKCB, PRKCG, PRKCZ, PROCR, PSMD4, PTGFR, PTGS2, PTTG1, RASGRP1, RPS3, SACM1L, SAT2, SCD5, SDC1, SLC16A10, SLC6A13, SMAD3, SOCS6, SPDYE16, SREBF1, ST3GAL1, STAT1, STT3B, SYK, SYNJ2, TBX21, THBS1, TNFRSF10B, TPP1, TRAF2, TUBA3D, UBE2L6, UGT1A1, VPS37A, WNT10A, XBP1, XPA, ZFP36L2, ZNF37A

Column: 41467_2024_48953_MOESM6_ESM.xlsx-Table_S3-4-Unnamed_42
Genes (198): ACP5, ACTB, ADCY6, ADCY8, ADH7, AKT2, ALDH1A3, ALOX15B, AOX1, ARC, ARFGAP2, ATF4, ATP1A1, ATP6V0B, ATP6V1B1, BBC3, BCL10, BIRC5, BTRC, C1QC, C8G, CACNA1D, CALB1, CAMK1D, CASP3, CBS, CCND1, CD8B, CDC42, CDH1, CELA3B, CFL2, CHAT, CHST2, CKMT2, COL10A1, COX17, COX7A2L, CR1, CREB3, CREB5, CRHR1, CSF1R, CSNK1D, CSNK2A1, CYBB, CYP17A1, CYP26C1, CYSLTR1, DCTD, DEFB1, DIAPH1, DUOX2, DVL2, DYNC1I2, E2F3, E2F4, EDN1, EFNB2, EIF4E1B, EMD, ESR1, EXOSC4, EZR, FARSA, FGF17, FIG4, FZD1, FZD5, FZD7, FZD8, GABARAPL1, GADD45B, GADD45G, GBP4, GCDH, GMPPB, GNAI3, GNAL, GNB1, GNB4, GNG4, GNG5, GNG8, GNRHR, GNS, GSTO2, HADH, HES5, HHIP, HLA-A, HLA-B, HLA-DMA, HLA-DOA, HLA-DRB1, HLA-DRB4, HLA-E, HPRT1, HSP90B1, HTRA2, IFNA10, IFNA13, IFNA2, IFNA5, IFNGR1, IFNGR2, IL10, IL1RN, INS, INSR, ISG15, ITGA5, ITGAL, ITGB5, JAG1, JAG2, KCNK10, KIR2DS2, KPNA2, LMNA, LRPAP1, MAP2K1, MAP2K2, MAP3K7, MICA, MT-ND6, MTOR, MYH10, NAT8, NFKB1, NR4A2, NXF2, OR1G1, PAK3, PDPK1, PFKFB1, PFKFB4, PIAS4, PIK3R1, PIP5K1C, PLA2G4B, PLA2G4D, PLA2G4E, PLCB2, PLCG2, PLD3, PLPP1, PLPP4, PMVK, PPARA, PPBP, PPP1CC, PPP3R2, PRKCA, PRKCB, PSMB2, PTK2, PXN, RAE1, RBMXL1, RCHY1, RORA, RPA4, RPL19, RYR1, SDC2, SERPING1, SLC6A12, SLC8A1, SMAD2, SOCS1, SORBS1, SPDYE17, SPP1, SPTLC3, ST3GAL2, STAR, STAT5B, STAT6, STT3A, SUFU, SYNJ1, TAB1, TAF1L, TAS1R3, TBK1, TBL1Y, THBS3, TLR2, TNFRSF10A, TNNC1, TRAF2, UGT1A7, UGT2B17, UGT2B4, WFS1, WNT10B, XPC

Column: 41467_2024_48953_MOESM6_ESM.xlsx-Table_S3-4-Unnamed_43
Genes (203): A4GALT, ABCC12, ACAA1, ACTB, ADCY7, ADCY9, ADH4, AKR1C1, AKT3, ALDH1B1, ALDH3A1, ANGPT4, ARPC3, ATF4, ATP5MC3, ATP6V1B2, AVPR1A, B2M, B3GNT2, BACE1, BCL11B, BIRC2, BIRC6, BNIP3L, C2, CCNA2, CD36, CD8A, CDH1, CHUK, CLCN2, CLTCL1, COL2A1, COX7A2L, CREB1, CREB3L1, CREB3L2, CSNK2A1, CTLA4, CTNNB1, CXCL6, CYP2E1, CYP2S1, CYP8B1, DGKK, DGKQ, DHTKD1, DLG4, DPYSL2, DVL3, E2F3, E2F5, EFTUD2, EGLN3, EGR2, EIF2S1, ESR1, EXOSC3, F13B, FGF16, FOS, FZD2, FZD3, FZD4, FZD7, FZD9, GABRR1, GADD45A, GADD45B, GANAB, GCLC, GIP, GNAI1, GNAQ, GNAT3, GNG7, GNPNAT1, GRB2, GRIA1, GRIA2, GRIN2B, GRM3, GSTO1, HLA-A, HLA-B, HLA-DOA, HLA-DQA1, HLA-DQA2, HLA-DRB3, HLA-DRB5, HLA-E, HLA-G, HSPA6, HTR6, ICAM1, IFNA1, IFNA13, IFNA14, IFNA8, IFNAR2, IFNGR2, IGF1, IL12B, IL12RB2, IL1B, INPP4B, IRS1, ITGA4, ITGAL, ITGB1, ITGB2, IYD, KRT32, LDHA, LHCGR, LIPA, LMAN1L, MAP2K1, MAP2K2, MAP2K4, MAP3K5, MAP3K7, MICB, MLXIPL, MMUT, MT-ATP8, MT-ND5, MTFMT, MUC2, MYH11, NAGPA, NANOG, NCF4, NDUFAF7, NFKB1, NFYC, NGFR, NLRP3, NOX4, NPFFR1, NR4A2, NRAS, NT5C1B-RDH14, NXF3, OR4M2, PAK6, PARD3, PIK3R1, PIPOX, PKM, PLA2G4A, PLA2G4C, PLA2G4F, PLA2G5, PLAAT3, PLCB1, PLCB3, PLCE1, PLCG1, POLD4, PPP3R1, PRKACA, PRKACB, PRKACG, PRKCB, PRKCD, PRKCE, PRSS3, PSMD1, PYCARD, RAB3D, RAET1E, RHOA, RPL18, RPS6KB2, SELENOI, SLC22A5, SLC6A11, SMAD1, SMAD2, SMAD4, SMPD2, SOCS2, SPDYE11, SPDYE18, SPI1, SPOP, SULT2A1, TAF5L, TAS1R2, TCF7, TELO2, TJP1, TNFRSF6B, TNNC1, TP73, TRAF2, TUBB3, UBE2L3, UCK2, VASP, WASF1, WNT10A
